Paper: PMC3508881
Gene lists read by software from the paper's tables and supplementary files (Rummagene). Names were converted to human gene symbols, whatever the organism studied; row order is not kept.

Column: 1479-5876-10-217.nxml--STANDARD_PROTEIN_SYMBOL
Caption: These candidate biomarker proteins are listed in Table **3**  Final set of derived proteins representing candidate biomarker of ADSERPINA3APPAPODapoEBCL2BACE1BCHECRPCHATCLUC1QBESR1GFAPHSPA5IL1BIL6MMP9NGFNOS2PAWRPTGS2TGFB1TTRTNFPLAUR
Genes (24): APOD APP BACE1 BCHE BCL2 C1QB CHAT CLU CRP ESR1 GFAP HSPA5 IL1B IL6 MMP9 NGF NOS2 PAWR PLAUR PTGS2 SERPINA3 TGFB1 TNF TTR
